Paper: PMC11271792
Source: Rummagene, which extracts columns of genes from supplementary tables. Genes are given as human symbols even where the study used another organism, and not in the table's order.

Column: WJGO-16-3193.nxml-Table_1-Gene
Genes (8): BUB1, RALA, LOXL2, ECT2, GAPDH, ABCB1, CDK4, ZEB2
